Paper: PMC5771146
Gene lists read by software from the paper's tables and supplementary files (Rummagene). Names were converted to human gene symbols, whatever the organism studied; row order is not kept.

Column: 12974_2017_Article_1049.nxml--Gene
Caption: infiltrate gene expression data identified five artificial factors with no gene overlap which explained 2**4**  Factor loadings on gene expression data of WM perivascular immune infiltratesCD8TBX21EOMESGranzyme ALTβCD161CD56FoxP3CD20CD138CD86TNFIL15IL18EBI3IL1βMMP9IRF3IRF7IRF8MxAOAS1BAFFIFNαR1TLR9RIG1CXCL10CCL2CCL5CCL19CXCL13CXCR5CXCR3
Genes (26): CCL19, CCL2, CCL5, CD86, CD8A, CXCL10, CXCL13, CXCR3, CXCR5, EBI3, EOMES, IL15, IL18, IRF3, IRF7, IRF8, KLRB1, MMP9, MX1, NCAM1, OAS1, SDC1, TBX21, TLR9, TNF, TNFSF13B
